Paper: PMC10890980
Gene lists read by software from the paper's tables and supplementary files (Rummagene). Names were converted to human gene symbols, whatever the organism studied; row order is not kept.

Column: 11010_2023_4730_MOESM3_ESM.xlsx-Novel_1-Mature_seq
Genes (129): ABL2, AGFG1, AHI1, AMMECR1L, ANK2, ANKRD52, AREL1, ARHGEF26, ARL2, ATP7A, BEND4, BIRC6, BRCA2, BSN, BTN2A2, CCDC15, CDC42BPB, CDC42EP2, CELF1, CFAP92, CHL1, CIPC, CLCN5, CNOT6L, COMMD6, COX19, CREBBP, CRTAP, CTCFL, DACH1, DCAF5, DCX, DDX25, DGCR2, DYNLT2, E2F3, EIF4G2, EPG5, ETAA1, FAM135B, FAM193A, FAM222A, FBXO41, FRAS1, GAB2, GDF11, GFRA1, GOSR2, GRIN2B, GTF2H1, HDAC2, HRH4, HTR2C, ID4, IGSF9B, ILDR2, INO80, IRAK1, KCMF1, KCNA1, KCTD10, KDM6B, KIAA1549, KPNA4, KSR2, LIMK1, LRRC4, LZTFL1, MAP2K4, MAPK6, MED13L, MTR, MYBL1, NACC1, NHSL3, NMT1, NOMO1, NOMO2, NOMO3, NPLOC4, ONECUT2, OR2S2, OTUD4, PAK1, PDRG1, PGM1, PGM2L1, PIK3R1, PITPNA, PLVAP, PPP1R3D, PRICKLE2, PRKN, PRUNE2, PTGER4, PTGFRN, PURB, RAD9A, RC3H1, RETREG3, RFFL, RNF138, RNFT1, RPRD1A, RPS6KA3, RUNX1T1, SCN4B, SETD7, SHROOM4, SLC6A1, SLC7A2, SOBP, SP3, SP8, SUMF1, TANC2, TMEM26, TXN2, VANGL2, VASH1, VSX2, WASHC4, ZCCHC17, ZCCHC3, ZER1, ZFP91, ZMYM3, ZSCAN29, ZZZ3

Column: 11010_2023_4730_MOESM3_ESM.xlsx-Novel_1-Unnamed_13
Genes (47): ABL2, AHI1, AMMECR1L, ANKRD52, BIRC6, CDC42BPB, CHL1, DACH1, DCX, DDX25, E2F3, EIF4G2, ETAA1, FBXO41, GAB2, GFRA1, GTF2H1, HTR2C, KCTD10, KPNA4, LIMK1, MAP2K4, MED13L, MYBL1, ONECUT2, OTUD4, PGM2L1, PIK3R1, PPP1R3D, PRICKLE2, PTGER4, RC3H1, RFFL, RNF138, SETD7, SHROOM4, SOBP, SP3, SUMF1, TANC2, TMEM26, VASH1, VSX2, ZCCHC3, ZER1, ZFP91, ZMYM3

Column: 11010_2023_4730_MOESM3_ESM.xlsx-Novel_2-Mature_seq
Genes (131): AADACL3, ABITRAM, ABLIM3, ACP2, ACSF3, ACVR2A, ADIPOQ, ARL6IP1, ARNT, ATP13A3, BACH2, BANF1, BCLAF3, BORA, C1orf21, CACNA1I, CCDC43, CCDC6, CD5L, CDC42EP2, CDC6, CHD3, CNN1, CNNM2, CTPS2, DCAF10, DCAF7, DLG3, DNAJB2, EHD1, EPHB4, ERI3, EZH1, FGFR1, FRS2, FZD5, GATA4, GATA5, GATAD2B, GNAS, GPANK1, GTPBP2, HABP4, HGSNAT, HIPK2, IKZF2, INTS6, IPO9, IVNS1ABP, KCNAB2, KDM6B, KDM7A, KPNA1, LRRC4, MAP3K1, MAP3K14, MAPRE1, MAT1A, MAX, MAZ, MBD6, MED12, MEFV, MEX3A, MLANA, MLF2, MTMR10, MYLK4, NALF2, NDST1, NPTX1, NUDT4, OPCML, OTUD5, PCNX1, PDE1B, PIK3C2A, POU2AF1, PPFIA3, PPP1R12B, PRMT6, PRPF4, PRRC2B, PSD4, PSME1, PXMP4, RAB15, RAB22A, RAB3IP, RAB5C, RAP2C, RASSF1, REXO1, RPGRIP1L, RPL23A, RXRA, SART1, SART3, SEMA3G, SENP5, SF3A1, SH3BP5L, SH3PXD2A, SLC12A6, SLC25A23, SLC43A1, SMOC2, SMPD3, SPRY3, SYNGAP1, TACC1, TBC1D24, TENM4, TFAP2A, THTPA, TLK2, TMCO2, TMEM170B, TMEM25, TRPA1, TSC22D4, TTC4, UQCC1, USH1G, VAX1, WNK1, WNT3A, ZBTB45, ZBTB9, ZFP36, ZMAT2

Column: 11010_2023_4730_MOESM3_ESM.xlsx-Novel_2-Unnamed_10
Genes (36): AADACL3, ARNT, BACH2, BANF1, CCDC43, CCDC6, CD5L, CNN1, CNNM2, DLG3, EPHB4, FGFR1, GATA4, GNAS, INTS6, IVNS1ABP, MAP3K14, MAPRE1, MED12, NDST1, NUDT4, OPCML, RAP2C, RASSF1, RXRA, SF3A1, SH3BP5L, SH3PXD2A, SMOC2, TFAP2A, TLK2, TMEM170B, TMEM25, USH1G, WNK1, ZMAT2

Column: 11010_2023_4730_MOESM3_ESM.xlsx-Novel_3-Mature_seq
Genes (99): ACTR2, ADCYAP1, AFF4, ANGPTL1, ANKRD52, ANKS1A, ARCN1, ARHGAP35, ARPC2, ASCL1, ATG14, BACH2, BAZ2A, BCL11B, BCL2L11, CACUL1, CANX, CBFA2T3, CD47, CEP68, CIB2, CNOT2, CNOT4, CNR1, COG2, CPEB4, CSK, DCC, DDX3X, DHX15, DIAPH1, DICER1, DNAJB1, EN2, ENPP2, EPDR1, ESR1, FAM217A, FARP1, FBXO11, FNDC3B, GNAI3, GNG12, GPR135, GPR26, GTF2H1, HID1, HOXA3, HP1BP3, IER5L, INO80, JAG1, KLHL14, KLHL32, KY, LIN54, MAF, MEX3A, MPPED2, NCALD, NDST1, NID2, NIPA2, NR1D1, NR2C2, NSD2, ONECUT2, OSBPL2, PAFAH1B1, PGAP1, PHLPP2, PKNOX1, PPP2R5E, PRG4, PTMA, PURB, RAB7A, RBM39, RGS7BP, RICTOR, RXRA, SEZ6, SLC2A4RG, SNRK, SPEN, SRSF1, SUB1, TENT4B, TFEC, TMEM183A, TRAF3, TRPS1, UBXN2A, VKORC1L1, ZBTB2, ZDHHC21, ZFAND3, ZFHX4, ZFP36L1

Column: 11010_2023_4730_MOESM3_ESM.xlsx-Novel_3-Unnamed_12
Genes (30): ACTR2, AFF4, ARPC2, BCL11B, BCL2L11, CNOT4, CSK, DDX3X, ENPP2, ESR1, GNG12, GPR26, GTF2H1, JAG1, KLHL14, NCALD, NID2, NIPA2, NR1D1, NR2C2, PPP2R5E, PRG4, PTMA, RICTOR, SEZ6, SNRK, SUB1, ZDHHC21, ZFHX4, ZFP36L1

Column: 11010_2023_4730_MOESM3_ESM.xlsx-Novel_11-Mature_seq
Genes (528): ABCF2, ABCG8, ABL2, ACSBG1, ACTG1, ACTR1A, ACTR2, ACVR1, ACVR2B, ADCYAP1, ADD1, ADD2, ADGRA2, ADGRB3, ADGRL1, ADGRL2, ADISSP, AGAP2, AGFG1, AGO1, AGRN, AJUBA, ALOX12, AMER1, AMOTL2, ANGEL1, ANK1, ANK3, ANKFY1, ANKRD13B, ANKRD52, AP2A1, AP3M1, APBA1, API5, APLN, APOBEC2, APPL1, AREL1, ARF3, ARFGAP2, ARFIP1, ARHGAP17, ARHGAP19, ARHGAP20, ARHGAP5, ARHGEF6, ARHGEF9, ARID4A, ARIH2, ARL10, ARL2, ARL8B, ARMC1, ARPC5L, ATP13A3, ATP5MC1, ATP6V1C1, ATXN7L2, BACE1, BACH2, BAG5, BAHD1, BCAT2, BCL11A, BCL2L2, BCLAF3, BCR, BHLHE41, BICDL1, BMP8B, BMPR1A, BORCS6, C1QTNF1, C6orf62, CA12, CAB39, CACHD1, CACNA1C, CACNA2D1, CACNB1, CAMK2A, CAMK2G, CAMKK1, CAPN6, CAPRIN1, CASKIN1, CBX4, CC2D1B, CCDC47, CCDC6, CCNJ, CCNJL, CCNL2, CCNYL1, CCSER2, CD164, CD276, CD320, CD59, CDCA4, CDCA7L, CDK17, CDK6, CELF2, CELSR2, CHAC1, CHD1, CHD2, CHIC1, CLDN6, CLIC5, CNIH2, CNN1, CNOT6L, COPS2, COPS7A, COX10, CPD, CPEB2, CPEB3, CRACR2B, CREB5, CRKL, CRTC3, CSMD1, CSNK1G2, CSRNP2, CTNNBIP1, CTNND1, CX3CL1, CYB561A3, DBNDD1, DCBLD2, DCTN5, DGKI, DHDDS, DIAPH1, DICER1, DLGAP2, DLL1, DNAAF9, DOLPP1, DPY19L4, DSEL, DUSP15, DYRK2, EBF3, EFNB1, EFNB2, EGLN2, EIF2AK1, EIF4B, EIF5, ELAVL3, ELMO2, EN2, ENTREP3, EPM2A, ERG28, ERLIN1, ERLIN2, ESRP2, ESRRA, EVA1A, EZH1, FAF2, FAM117B, FAM133B, FAM219A, FAM53C, FAM78A, FBXO21, FBXO27, FGFR1, FILIP1, FKBP1A, FKBP5, FLRT3, FOXP1, FUT9, G3BP2, GABRE, GABRG2, GALNT17, GALNT7, GANAB, GATAD2B, GGA3, GIGYF1, GLYR1, GNPNAT1, GNS, GOLGA7, GOLGA7B, GORASP2, GPAT4, GPR63, GRAMD2B, GRIA4, GRIN1, GRK2, GUCY1A2, HACD2, HAS2, HCFC1, HCLS1, HDGF, HECTD4, HERC2, HIC2, HMGA1, HMGB3, HSD11B2, HTT, IDH3A, IGSF3, IL1RAPL1, INSR, INTS3, IRAK2, IRF2BPL, ITGA10, ITPR1, JADE2, JAKMIP2, JOSD2, KANSL1L, KATNB1, KBTBD2, KCNC1, KCND1, KCTD17, KDM7A, KIAA0232, KIF1B, KIF3B, KIF5A, KLF4, KLHL18, KMT2C, KPNA1, KPNA3, KPNA4, KPNA6, KRT5, KRTAP4-4, KSR1, LARP1B, LDLR, LGI3, LHFPL4, LIN7C, LIPE, LNPEP, LURAP1L, LUZP1, M6PR, MAF1, MAK, MAML1, MAP4, MAP9, MAPK1IP1L, MAPK4, MAPKBP1, MAZ, MBD1, MBD6, MBNL1, MCM7, MDGA1, MECP2, MED1, MED26, MEF2D, MEGF11, MEGF6, MEOX2, MGA, MTF1, MTPN, MYADM, MYCL, MYH9, MYLK4, MYO10, MYO1C, MYT1L, NAA15, NAA25, NACC1, NAGPA, NAV1, NAV2, NCBP3, NCOA5, NDEL1, NECTIN4, NEDD9, NF1, NF2, NFIA, NFIB, NFIC, NFKBIE, NFYC, NKIRAS2, NMT2, NMUR1, NPTN, NR2C2, NR4A3, NRIP1, NSD2, NUDT8, NUFIP2, NYNRIN, OTUD4, OTUD7B, OTX1, PAPPA, PARP16, PATL1, PCARE, PCBP4, PCDH9, PDCD4, PDE4D, PDIA6, PDLIM1, PEA15, PEG10, PELI2, PELI3, PERP, PHC3, PHF13, PHF19, PHF5A, PHLDA3, PI4K2A, PI4KB, PIANP, PID1, PIGM, PIM1, PIP4P1, PLEKHM1, PLPP1, PLPP3, PLPPR2, PLXNA2, PNPLA6, POLDIP2, POMT2, PPIP5K2, PPME1, PPP1R12B, PPP1R2, PPP3R1, PPP4R3B, PPP6C, PPP6R2, PRKCD, PRKCE, PRPF38A, PRRC2C, PRRT2, PSME3, PSMF1, PTCH1, PTGIS, PTPN23, PTPRJ, PURA, PURB, RAB11FIP2, RAB15, RAB1B, RAB35, RAB4B, RAB5B, RAB8B, RABEP1, RAF1, RAI14, RAN, RANBP3, RARB, RASSF5, RAVER1, RBBP6, RBM33, RC3H1, RETREG3, RHPN2, RIMKLB, RIMS3, RNF19A, RNF38, RNF8, RPS6KA3, RPS6KA5, RTF1, RTL8C, SAFB, SAYSD1, SCAF8, SCN3A, SDCBP, SELENOI, SF1, SGCD, SHB, SHPK, SHROOM4, SIDT1, SLC11A2, SLC25A22, SLC45A3, SLC71A2, SLITRK1, SLITRK2, SLITRK3, SMARCE1, SMPD3, SMYD5, SNX1, SNX24, SNX33, SOCS5, SPAG7, SPECC1L, SPRY3, SPRY4, SPTBN1, SPTBN2, SRCIN1, SRGAP1, SRSF6, ST8SIA4, STK32B, STRIP1, STX3, STXBP1, SUFU, SUN2, SUPT16H, SYDE1, SYNRG, SYT6, SZRD1, TACC1, TAF15, TAOK3, TARDBP, TBKBP1, TBPL1, TCAIM, TEAD1, TENT5A, TFCP2, TGIF2, THRB, THY1, TLCD3B, TLL1, TMEM127, TMEM150A, TMEM25, TMEM260, TMEM35A, TMEM74B, TMEM87A, TNFRSF21, TNRC6B, TNS3, TPP1, TPT1, TRANK1, TRIP10, TSC22D3, TSKU, TSLIG3A, TTL, TUB, TULP4, TWF1, UBE2R2, UBFD1, UBR5, UBR7, UQCC1, USF3, VAMP4, VAMP5, VAPB, VAV2, VCF1, VCL, VCPIP1, VSIR, VTI1A, WASF3, WASHC4, WASL, WDTC1, WNK1, XKR6, YAF2, YOD1, ZBTB8A, ZBTB9, ZC3H7B, ZCCHC2, ZFPM2, ZNF277, ZNF398, ZNF572, ZNF592, ZNF608, ZNF609, ZNF687, ZNF770, ZNF831, ZNRF3, ZYX

Column: 11010_2023_4730_MOESM3_ESM.xlsx-Novel_16-Mature_seq
Genes (206): AAK1, ACVR1, ADAMTS14, ADAMTS16, ADGRA1, ADORA1, ADRA1D, AFF4, AKAP5, AMMECR1, ANK2, ANO1, APBA1, AQP1, ARF6, ARHGAP1, ARHGEF12, ARMH3, ASB8, ASTN1, ATRN, ATXN2, BGN, BLOC1S2, BMF, BRME1, C11orf58, C1QL4, CA7, CACYBP, CAMK2G, CD44, CDCA4, CDCA7L, CGN, CHRNB2, CIBAR2, CIC, CNBP, CNIH2, CNOT6L, COL7A1, CPEB2, CRTC2, CSF1, CSMD3, CYFIP2, DAB2IP, DAG1, DCAF11, DCX, DDX6, DHDDS, DIAPH1, DISP2, DNAJC11, DNAJC27, DUSP15, EPHB3, FBXW7, FGF9, FOXP1, FRAS1, FRAT2, FRS2, FSTL1, GIGYF2, GNAI2, GNB2, GNG2, GREM1, HAP1, HAPLN4, HIF1AN, HNRNPA2B1, HOXD10, IGF2BP1, IGFBP5, INSR, INVS, IPCEF1, IQSEC2, IRX6, JDP2, KLF13, KPNA6, LARP4, LARP4B, LCOR, LHFPL4, LMTK3, LRP6, LUZP1, MECOM, MED1, MED12, MIS18A, MISO1, MMP2, MNT, MOBP, MRPS7, MRTFB, MTCL1, MYADM, MYLK4, MYT1L, NAA15, NFATC4, NHERF2, NHERF4, NLK, NLN, NRAS, NRXN2, NSMF, NTRK2, NUAK1, NUPR1, NYAP1, PACSIN1, PALM2AKAP2, PBX1, PGR, PHF21A, PHLDA3, PHLPP2, PITPNM2, PKD2L1, PLXNA4, POLR1A, POLR3D, POM121, POM121C, POU3F4, PPP1R12C, PPP1R16B, PPP1R3B, PPP1R3D, PPP1R8, PRKCA, PRKCZ, PXMP4, PYGO2, RAB11FIP3, RAB15, RAB36, RELT, RHOBTB2, RIMS4, RND2, RORC, RSPO1, RUBCN, SCML4, SEC14L4, SFXN5, SLC26A6, SLC36A2, SLC4A4, SLC71A2, SLCO2B1, SORCS1, SOX10, SP1, SP3, SPRY4, SPRYD4, SRCIN1, STK35, SULF1, SUSD6, SYT7, SZT2, TENM1, TENT4B, TENT5B, TLX3, TMEM229B, TMEM263, TMEM63C, TMSB10, TNFRSF8, TOM1L2, TRIM2, TRIM35, TSPYL4, UBALD1, UBE2J2, UBE4A, UBFD1, UBTF, UGGT1, USP34, VAMP2, VPS37D, VPS39, YPEL4, YY1, ZC3H7B, ZDHHC22, ZDHHC5, ZMIZ1, ZNF609, ZNRF1, ZXDC

Column: 11010_2023_4730_MOESM3_ESM.xlsx-Novel_17-Mature_seq
Genes (206): ABAT, ABR, ACY1, ADCY1, ADGRL4, AGO3, AK1, AMER1, ARHGAP5, ARHGEF12, ARHGEF15, ATRNL1, ATXN1, B3GNT5, BACH2, BLCAP, BRSK1, BTBD9, CA12, CACNA1D, CBFA2T3, CBLN2, CCDC117, CCN4, CDC23, CDC27, CDK6, CECR2, CEP63, CFAP92, CFL2, CHM, CHST2, CHTF8, CIROZ, CLIP3, CNOT2, CNOT4, COBL, COPA, CRB2, CTDSP2, CTSB, CUL3, CUL4B, CUL5, CYB561D1, CYGB, CYTH1, DCAF10, DCAF12, DCLRE1B, DDX6, DLG3, DMWD, DNAJC11, DNAJC16, DONSON, DORIP1, DPYD, DVL3, DZIP1, EBF3, EPCIP, ETF1, FADS1, FAF2, FBN2, FBXW11, FOXN1, FOXO1, GIT1, GOLT1B, GOSR1, GPR180, GRIN1, HEPHL1, HNRNPA2B1, HNRNPA3, HNRNPUL2, HYCC2, IGBP1, INA, ING5, IRAG1, JADE2, JADE3, KAT7, KCTD2, KIAA0232, KLF4, KLK10, KMT2C, LDLRAD4, LENEP, LMTK2, LNPEP, LRP1, LYLDT1, MCMBP, MEIS1, METAP2, MEX3C, MFAP5, MFHAS1, MGA, MLLT3, MREG, MTCP1, MYO1C, MYT1L, NCOA1, NEO1, NFYC, NHSL3, NR1I2, NR2F2, NRP1, NSD3, NUDT10, NUDT11, NUMBL, OGT, OLFML1, OLFML2A, ORMDL1, OSBPL11, PAG1, PECR, PIK3C2B, PIKFYVE, PITPNM2, PLEKHG4, PLXNA2, PNKD, PNMA8A, POLD3, POLR3F, POU4F1, PPP1R3C, PRELP, PRMT8, PRRX2, RAD18, RAPGEF2, RAPGEF3, RBM3, RMND5A, RNF183, RTN4RL1, RUFY2, RYBP, S1PR2, S1PR3, SCNN1A, SEC14L5, SF1, SF3B2, SHB, SHROOM4, SLC12A2, SLC12A6, SLC2A1, SLC7A2, SLC7A6OS, SMAD4, SNN, SNX1, SNX19, SORCS1, SOX11, SPRY3, SRRM4, SRXN1, SSR1, STARD7, STK38, SUMO2, SYP, SYT9, TAFA1, TANC2, TCEANC2, TGFBR2, TMEM123, TMUB2, TNRC6B, TRAM2, TSC22D3, TTC33, UBA5, UBE3A, UFL1, VAMP4, VTI1A, VXN, ZBED4, ZBTB18, ZBTB7B, ZC2HC1C, ZC3H7B, ZNF189, ZNF280C, ZNF322, ZNF385A, ZNF518A
